Paper: PMC2810475
Source: Rummagene, which extracts columns of genes from supplementary tables. Genes are given as human symbols even where the study used another organism, and not in the table's order.

Column: JBB2010-264704.nxml--Gene
Caption: primers for mouse β-actin and for AQPs were synthesized based on their published sequences (**Table 1**)  Primer sequences used for semiquantitative and real time reverse transcription/polymerase chain reaction (RT-PCR)β-actin*ReverseAQP1AQP2AQP4AQP6AQP6a-bAQP7
Genes (5): AQP6 AQP1 AQP4 AQP2 AQP7
